Paper: PMC8148018
Source: Rummagene, which extracts columns of genes from supplementary tables. Genes are given as human symbols even where the study used another organism, and not in the table's order.

Column: antioxidants-10-00725.nxml--No
Caption: formulations were then prepared by varying the concentration of Tween 80 and the cosolvents (**Table 3**)  Various formulations prepared for identifying and screening the highest and lowest concentrations of independent variablesAF1F2F3F4F5F6F7F8F9F10F11F12F13F14F15F16
Genes (10): ATP5PF F10 F11 F12 F2 F3 F5 F7 F8 F9
